Paper: PMC11521246
Gene lists read by software from the paper's tables and supplementary files (Rummagene). Names were converted to human gene symbols, whatever the organism studied; row order is not kept.

Column: pcbi.1011079.s002.docx-0-Candidate_Gene
Genes (9): BTC, EPGN, FAM13A, HHIP, NAP1L5, NPNT, PPA2, PPM1K, TET2

Column: pcbi.1011079.s004.docx-0-Unnamed_0
Genes (7): BTC, FAM13A, HHIP, NPNT, PPA2, PPM1K, TET2
